Source: Rummagene, which extracts columns of genes from supplementary tables. Genes are given as human symbols even where the study used another organism, and not in the table's order.

Genes (58): MMP9 IL11 IL13 TFF3 IL31 BSG HGF PF4 IL16 IL22 BDNF CCL7 SHBG CXCL12 CD14 VCAM1 C5 IL5 IL19 CXCL10 PECAM1 CXCL5 IGFBP2 CSF2 CXCL1 IL6 CXCL8 IL24 IL32 VEGFA FGF7 TNFSF13B MIF RBP4 CSF3 IL1B FGF19 IL17A IL34 GDF15 IL4 HAVCR2 IL2 IGFBP3 ICAM1 IL33 LIF CCL2 IL27 CCL5 CSF1 IL15 TNFRSF8 CXCL9 EGF IL10 IL3 CCL17
Column: elife-100197-fig1-data3.xlsx-D21_raw_values-Unnamed_9; elife-100197-fig1-data3.xlsx-D21_raw_values-Cytokine; elife-100197-fig1-data3.xlsx-T21_raw_values-Unnamed_9

Genes (2256): MAP3K21 PECAM1 ADAP1 F2RL1 VTN BMX STAT1 PTPRJ EPOR TRIM14 PPBP GFAP MARCHF3 F3 PPT1 NOTCH2 POR NME1 CAMP GMNN GCLC ATF7 DLL3 TNFRSF1A PFKFB3 ATIC PLAT DBI LPAR2 LAMB1 PAX3 NRG4 APCS APC IL4 TFAP2B FZD8 RANBP3L IKBIP DDIT3 KAT5 LY6K ADAMTS18 KRAS HYAL1 TFAP2A PBLD ETV4 CHIT1 CRIPTO MSTN RACK1 HOXB5 MAPK8IP1 TNK1 SP3 MCF2 SQSTM1 LRP5 RANBP9 CNGA3 DUSP1 SMPD3 GATA2 LAMA5 PIM2 WNT1 GPAT4 FRS3 CCL21 GAS6 MBD3 GDF15 MRTFB IRF1 WNT5B ASXL1 DSCAM CSF3 SST HCK OGG1 PRKCA CD276 GFI1 BMP10 C5AR2 SP4 RGS1 AGT PCSK9 SASH1 SRC HDAC7 ANGPTL8 MAP3K3 NCR1 TAC4 NR3C2 PRKCB NFKBIA ZNF382 FABP5 SIX2 FOXA1 TYR CEBPB HBEGF HIVEP3 CASP8 ARID1A ABCB4 SERPINA1 SPI1 FERMT2 MEF2C MACROH2A1 CLEC4E CD36 BCL2 DCN F2 MASTL CDC42 AKT3 RUVBL1 CTF1 IL12RB1 BIRC5 PXDN ARNT MAP2K1 ALOX5 PRKCZ CLEC6A TNFSF14 CLCN5 SLC6A4 TWIST2 SRPK1 IKBKE THBD RASSF1 PDK1 CRY1 METTL14 MEIS2 FCMR FYB1 KLF5 PNPLA7 SIGIRR FGF10 TAFAZZIN EHF PHF10 BAP1 IFNL4 INPP5D IQGAP1 TNF ROR1 PTX3 CNR2 SERPINE2 KLRD1 HTT AREG PTPN2 P2RX4 NHLH2 VTCN1 PNPT1 EED KEAP1 TLR1 SFRP5 UCN NR1H3 MAPKAPK3 GNAI2 NR4A1 ATP6AP2 ZNF217 WDR5 SELL IRF2BP2 IL4R HDAC4 TOPBP1 SPON2 MOG CDKN2A NANOG TSC2 ESRRB PGRMC1 RAB1B GABARAPL2 ILK CCND3 C3 VCAN NFKBID TNNI3 TRRAP OPRM1 NFAM1 CD3E METTL3 TNFSF11 ERBB4 ABCA1 TEK AIRE MAP2K7 IL2RB EIF3E CBX7 SFTPA1 KLRB1 ASAH1 TRIM3 TLR4 KLF7 PDCD5 RFC4 ALK SOX6 ACAN SPARC IL27RA BMPER ROR2 ITK BMP6 PIK3CB CD300C FMR1 E2F8 SLCO1B3 MS4A1 REST TNFAIP2 ENTPD1 RPS6KA4 TIRAP TP53 BACH2 CLEC14A NAE1 USP1 LRP6 CDKN1B LAMA4 RNASE1 DYSF LIN9 SHARPIN TMSB4X TF CTSC LIF ICOS CDC37 PTGS1 PROM1 IFNAR1 ARG2 SETDB1 THBS4 KLF11 LY86 COL18A1 VDR KDM4A FGF1 BMP7 FGFR3 BLOC1S5 HOXD3 PI3 KLK5 NDFIP1 IFNL3 TP63 PPIF HSP90AA1 ASF1A LMO2 ANKRD17 DLL1 MESP1 CLDN7 IL17RA S100A8 APP LIN28A JUND TARDBP PPP2R5C SAMSN1 GPS2 STAT5A YAP1 DHX9 PTPRC MEIS1 WNT5A SPHK1 ID1 HAVCR1 ECSIT MAP2K2 STK38 NFIX EPHX2 NKX2-1 ST6GAL1 BRD4 IFITM3 MAPK7 RASSF5 SSRP1 SERPINF1 HOXB9 STAT6 HEMK2 TIMP1 SRGN PRTN3 TNFRSF4 ATAD3A GATA5 BHLHE40 CDK4 PACS1 CEBPA MAVS HMGB1 PIWIL2 FTO RARB ASCL1 TNFRSF18 PTK2 OGT BCOR ERBB2 FGF19 HSF2 RBL1 NFKBIZ RAC2 SPHK2 KCNIP3 WBP2 MAP3K2 DHX58 OTX2 CISH TMBIM6 CCAR2 PRKCH PARP14 TRAIP CXCL16 DUSP11 CDKN2B CD300LF PDGFRA ETV7 NR4A3 IRF2BP1 RBL2 TCF7L2 S100A4 AIMP1 DUSP10 CHEK2 CORT CD38 PRKCQ PLA2G4E APEX1 KLF10 IFNA14 CLEC4D PLAU E2F6 ELK1 PPRC1 DNASE1 GDF11 CLDN2 ZNF507 KMT2D KCNN4 PIK3CD CCL3 ITGAM MECOM CELF1 ZNF395 CDK6 DNM1L SENP3 ID4 PAX2 MC4R CEACAM1 PGR XDH MXI1 PCLAF PTPRR ATP7B S100B AR CXCL8 ORMDL3 ASIP GREM1 USF1 KCNA3 EDN1 ADRA1B TERF2IP MYCL PTGES RPL22 TGFB1I1 ESRRA PIN1 TKT IL12A E2F1 PANX1 ZBTB7B CCR2 NELFA MAPK10 EOMES CAV1 PBX1 FLT1 CD44 CEBPE TIGIT ARID4A TLR6 HEYL IGF2 PRCP FSHR CCL19 ABCB1 RNF111 CCR5 MIB1 TET2 GIP RC3H2 RELB EHMT1 OSCAR SUMO1 SH3TC2 ARB2A CST3 PML BAG1 PON1 BMPR1A JUNB EIF2AK1 C5 BMI1 FOXP3 CDK9 TNFAIP3 CD274 MAP2K4 MYO6 HOXB4 CTBP1 HOXA1 DGKZ ABCC4 A2M TNFSF13B S1PR1 SIRT1 CD53 STEAP3 IL16 EIF4EBP1 BCL10 EPHA4 SDC1 MMP8 PPP3CA IKBKG CCN5 NEK10 AKT1 SCAP RGS2 JAG1 APOC1 IRF9 LY96 ITGA6 TASL RTN4 ANXA7 KDM4B IGF2BP1 CTTN PF4 NMU STAT2 SEL1L GABPA S1PR3 ANGPTL3 CHRNA7 PRKAA2 TNRC6A ARRB2 TGFB2 DGCR8 RTKN IL37 ACOX1 RBPJ IL18R1 IFNW1 RETN PELI1 ZC3H14 APOE EGFR ADCY7 PRKDC TGFBR2 IFNA5 HERC2 DNMT3B FOXO4 SMAD4 PPP5C TNFSF15 GPNMB AGER NEK6 SFRP4 SELENOS BNIP3L HSPD1 CRHR1 ESR2 PLA2G10 GDF9 RBX1 TIFA TRIM24 ROCK1 SKP2 BCAR1 NRP1 FBXO42 EFEMP1 TP73 CD160 MEOX1 IGF1 IL36R ADRB3 MED14 TSLP RLN2 MDK PRKAR1A LILRA5 CASZ1 EGR3 PILRB HDAC1 LIN28B SRF PSMB11 CDKN1A HIC1 ZMIZ2 HAO1 IL17F CHRM1 NFE2L2 MYB MEF2A TNFRSF11A GPR183 ZFPM1 TLR10 NDRG1 TRAF3IP3 POU2AF1 TAF1C NFKB1 COL17A1 RORC BRAF HLA-G TLR9 CD40LG CYP2J2 GLIS2 CYLD TPH1 MSGN1 SLC8A1 URI1 CSF1 SHC1 EBF1 PPP1R13L MFAP2 GAS2L3 IL31RA PPP3R1 KAT2B ADAM10 GATA3 NGF DAXX MEOX2 ST13 STUB1 STAT3 GDF2 PBX3 ZNF768 PLK1 STAP2 TLR5 CALCA BMP2 DIO3 DHCR24 KDM4D IL20RA MAPK9 SPP1 TCF20 PPM1L DMD NR5A2 CD2 TRAF6 NCR3 CD180 TREM2 PDK2 SAV1 TAL1 NT5E KDM3B CNR1 CYB561A3 NCOA1 GNAQ UPF2 TRIM29 CCL18 MAPKAP1 NFKBIB MUC1 KL ZBTB32 TBX5 IGFBP1 ARID5A CDC73 NRTN NFATC1 KDM6B BPIFA1 SNAI1 DIABLO CARD9 TRAP1 ANTXR2 ITGAL CCL15 KLK1 SOD1 IFNA17 CLEC4M FKBP5 HOXA7 USF2 GLIS1 GNAS HNF1A GNMT GNRH1 NME3 FGF4 GRHL2 ZFP36 ITGA11 ANXA1 LRPAP1 SNCA PAX8 BID GAPDH HBB FUT7 FAT1 TRAF5 GRIN3A GMFG ACTL6A CREM PPP1R1B NCOA5 TAP1 ABL1 WWTR1 TNIP3 MAPK1 ALB SOX3 PMP22 FAS UBA7 HCAR2 MEMO1 GNA13 NUPR1 SS18 CTSG DTX1 RHOB LEF1 HAS1 PRKCE TUG1 MRPS18B COMMD1 TGFB3 NFKB2 ICAM1 MMP14 LRAT TRPC1 RPSA IL3 GH1 SETD2 CD4 SPZ1 FABP4 PARP9 PTEN NPM1 THRA NUDT16L1 MBP MAPT HNRNPA2B1 H1-6 BICD2 ATF3 EIF4B ARHGAP5 MAP3K14 SMO PAK2 SYK RIPK3 LDLR AXIN1 LAT INHBA TNFRSF6B ADORA2B CHD4 WNT3A CXCL12 FASLG IL1RN PKM NDUFA13 STAR GATA6 PRMT1 NGLY1 MET AFP FCGR2B IMMT NCOR2 VLDLR PRKD1 GNA12 IFNE GBP5 MAPK14 LMO1 LCK HIPK1 CCAR1 CCL11 IL19 MYBL2 PGF ID3 MEF2D CD86 CD6 CRX GALP CTBP2 GJB2 PIK3R1 CD70 TPSD1 HMOX1 OGA ERVW-1 PIK3CA EDN3 APBB1 TGFA TBK1 IL6R ARRB1 TENM1 IRF7 POMC NAB2 TEAD3 UBA1 SOX9 TAF4 STIM1 TBX2 NR1H2 NFIL3 KDR ITGB4 PTPN1 RET SGK1 MYCN IL2RG RABL6 SPDEF FGF8 ID2 LTA BGN HFE CDKN1C LRP1 HOXA13 PLAGL1 LTB4R KDM1A SUPT16H SOCS3 FGF7 HMG20A EGF EGLN1 MGAT3 MED13 SYNCRIP SMARCD1 ARNT2 RPS6KB2 CLEC11A ARHGDIG PRDX2 IL27 HOXA3 USP28 TGFB1 IFNA10 MYRF IL22 CLEC4G SERPINA3 KLF3 EZR CD24 SH2B3 HOXB13 MSR1 SPRY2 DDR2 ELF1 ZBTB7A VIPR1 PLP1 ZMIZ1 RNF152 PDGFC RAG1 ATG16L1 IL25 EIF2S1 THPO GABARAPL1 SAMHD1 SKI MAP2K6 NGFR MYF6 SIM1 GPX8 CASP4 PDE4D PTGER2 PLCL1 MTA2 TRIB2 PBRM1 NEU3 PDX1 SOX2 YWHAZ TFF2 MRGPRX3 PIMREG NR0B1 IFI16 FCER1A RIPK2 ELN IL7R IAPP TET1 ATP2B2 MTA3 MDGA2 TANK RAD21 GPR84 GSK3B WLS LCN2 SALL4 PLAA LTBP4 CDK8 MMP11 OLR1 HGF EFNA5 CHD7 ASXL2 PDYN TRIM27 RAP1B UBE3A PDGFRB TNFRSF10B ADGRF5 NLRP10 IL17A PTPN11 IL33R CHEK1 TBX1 CSF1R LYN PPIG ERF ATOH1 NELFB CCL1 KITLG PAX7 ELOVL2 TFDP1 IL32 AIP IL33 IFIH1 IRF8 MAPKAPK2 PTAFR IRAK4 IRGM LPL ZBTB18 TYROBP TICAM1 DAB2IP CTNNB1 NTN1 CYB5R4 CASR NODAL ACE2 ITGA9 GPR132 H1-2 DNMT3A GADD45A IL1RAP RAD51AP1 PARPBP JUN VEGFA CTSK SYVN1 GPS1 TAC1 AEBP1 SAA1 PIKFYVE CTCF SOX5 NNMT PADI4 TAS2R14 IFNA16 S1PR4 ALOX12 MYC TAB1 NOX1 SENP7 IL15 DOCK8 AKT2 TCF7L1 PRMT2 GFI1B SFRP1 GLRX BTRC CD40 PITX2 CCL22 CGAS KDM3A NOTCH4 FYN PLK4 SOCS6 SMAD7 BCL2A1 PTH ALDH2 HNRNPAB SIRT6 SLC15A4 CYBB UCN2 GLI1 GNAZ SOCS2 SIAH1 PON2 SPINT2 EGR2 CD9 WRN COL1A1 RAF1 LGR5 RXRA WT1 TRIM2 MIF SAFB2 MAPK3 EGFL7 MYD88 ADRA1A NOS2 FFAR2 PCYT2 CRP EIF4EBP2 ISG15 NCOA2 PIM1 USP38 MMP1 SUZ12 AIM2 MAPK13 MED12 IRAK1 SREBF2 RBBP8 CSF2 GNL3 MALT1 GTF2IRD1 HEY2 IFNA7 CRYAB IRF4 CTLA4 MUC4 ITGB1 B4GALNT1 FKBP4 PRKACA PPARA ACKR3 TFPI2 LMNB1 LDB1 SOD3 NCOR1 ONECUT1 VCP DMP1 HSP90B1 NCF4 PIK3R2 STX11 IL17RB LGALS8 PARP2 CXCL17 QRFP RORA LPAR1 DUSP5 THEM6 HMGXB4 DCAF1 SELE IL18 IFNA2 DICER1 PILRA AGTR1 TBX21 IL36B ARID3B CD81 XIAP CEBPD TINCR EIF2AK4 CCL5 SMAD2 PRNP PROX1 HLX SGPL1 ZAP70 E2F3 NCAM1 BCAP31 SOCS1 CTSZ CXCR2 SMOC2 C5AR1 NDP ACVR1C CXCL13 CST5 MED28 DEK DUSP14 CCRL2 MAP1LC3B ROCK2 LLGL2 SLC13A1 CLEC2A OPA1 E2F2 MAP3K11 NEUROD1 PIAS2 ACSL4 IL18BP RHOA HSF1 CREB3 PIAS4 TSC22D1 CCNE1 IL22RA2 PAEP ENG IKZF2 RIGI FOSL1 CIP2A SERPINC1 ATF4 IL17RD BMP4 INSR C3AR1 STRA8 MYOD1 NRIP1 CREB3L2 MAPK11 NHERF1 ADA FN1 FEM1A PTPN22 PRKAA1 SDC2 BAX BCL11B SDC4 BCL6 CTNS IL1B DUSP16 SUV39H1 LMNA CD5 TGIF2 CNOT7 NTRK2 PTK2B IRF2 IKBKB ITGA3 N4BP1 TFAP4 TRAF3 ZNF281 FLT4 CD14 ABCG1 LTC4S AMBP PDCD4 CD80 C1QA PDCD1 SMAD3 LTBP1 NCF1 SREBF1 DEPTOR HOXC6 IL23A LY75 MFSD2A MGA FOXO3 GAS1 DLL4 F13A1 ITGB8 IL11RA NGEF IL36RN TGM2 IDH1 HECTD2 TPR SYT11 SH3KBP1 EP300 SIRPA RNF34 CCK ADAM19 ADGRL2 IFNA4 TLR2 RPS6KB1 HIPK2 NOX4 SERPINE1 PTGER4 FPR2 KIT LGALS3 CREBZF LPA HCAR1 CCN1 TGIF1 TCIM NR6A1 PIM3 SAT1 TXN ELP3 SKIC2 GRP ELL2 TNFSF18 AHI1 PTHLH TWIST1 PALMD MRTFA SELPLG PHLPP1 NUMB MSX1 TSC1 YTHDF1 TRAF3IP2 NOD2 MDM2 TOX MED15 KPNA2 CLEC7A NEDD9 ASCC1 CSNK1A1 TFEB JAK1 BIRC3 PEMT HDGF TRPS1 IRAK3 ERRFI1 TRIM37 RYK RLIM DSCAML1 AHR CTSE PSMC3IP CLOCK NPC1 TRIM28 PELP1 ANO1 PPARGC1B TNFAIP8 RNASEL APOH KMT2A BMP5 CHD1 STAG2 EPHA2 SMARCA5 CBFA2T3 CINP TIMP3 CSF2RB ITGA1 PPARGC1A BCAS2 MAP3K1 RBP4 PLAUR HIVEP1 SOAT1 CCDC50 IFNL1 DACH1 KDM4C IL7 IL2 CLIC4 JAK3 PKD1 EFNA1 PDE3A CSNK2A1 RB1CC1 CADPS IL10RA AURKB EBI3 COLQ VIM CD200R1 ADIPOR2 MGAT5 IL10 USP8 AATF CD244 PRF1 HOXD8 SLC6A1 PRDM5 RARRES2 SOX1 P2RY2 NEUROG1 GFRA1 MAFG ZFP91 DLX1 CDK1 MST1 IL6ST FANCA BAG6 TRADD GRM5 RELA SENP6 DKK2 SFN TCF7 SRSF1 CBL APLN SELP IL36G BTNL2 S100A7 HS6ST1 HDAC6 LILRB1 ATG5 BRD7 OPRK1 TNC FABP2 GAL3ST1 H2AZ1 TSC22D3 NOSTRIN KAT2A PTGER1 WAS INSIG1 GCLM ETV1 KCNK9 CXCL3 LECT2 VHL HUWE1 RUNX2 NTRK1 TPM3 PPP1R15B ULBP1 SMARCD3 DRD2 EFNA2 B2M TM4SF5 PRL IL6 ATP7A MEX3A FLCN PDLIM2 DAPK1 NLRC4 TREX1 NR2F1 TXK TRAF1 ADAM17 NR4A2 DDX17 CCL2 HSD11B1 CYP27B1 SLC22A5 PRKCI MAP2K5 RASSF6 SCGB1A1 NTF4 GPER1 DDB2 CD47 DEF6 EPO CDK2 DPP4 CBLB TLR3 TNFRSF10A ARL5B NSUN6 ERBB3 CRH PLA2G4A RASGRF1 TRAF2 NKX2-3 ADORA3 HNF4A GSE1 NONO PHIP CRLF1 PLCG2 HNRNPD NOTCH1 PLA2G2A CD28 LGR4 FGFR1 VAV2 OVOL1 OSMR RARA SRSF3 BAG2 OTULIN PIEZO1 CCL20 TNFRSF25 LAMP2 PHF12 SEMA7A CXCL2 EDNRA RNF2 MEFV IFNAR2 PAF1 FOXO1 PLCG1 MTTP NTS FADD UXT IL26 CD226 SLC7A5 MAP3K5 NBEAL2 EIF6 TCL1A ADORA2A ZMPSTE24 ARID2 PARP1 SPRY1 SUB1 HPSE SATB1 IL9 FLI1 HDAC2 PLK2 LILRB4 WWP2 FANCC PTPN3 EPAS1 MAX SLPI FOXF2 HTR7 CAMK4 CYSLTR1 MZF1 RC3H1 FZD9 NPC2 RUBCN TNFRSF9 HLA-E RIDA HOXD10 COMMD3-BMI1 MXD1 SMAD1 BTK ETS2 RBM5 POU5F1 EWSR1 TERT SOST CDX2 CLU NRG1 RAP1A IL12B YBX1 S100A6 PLAG1 LAIR1 GLI2 PKNOX2 CIC KIDINS220 INHA CD200 IL31 CCN3 TYK2 TREM1 CARM1 HRG NPPA CXXC4 PLCE1 TASP1 TMPRSS6 METRNL HNF1B C9 CAMK2A P2RY12 PEBP1 CUX1 SP1 NREP RHOC IL36A PARK7 ACKR2 GHR ELAVL1 ASCL2 DMRT1 FBXO2 PTP4A1 SH2D5 TEAD1 IL5 NCOA4 SRA1 RHO PDPK1 TLN1 ANKRD42 PRKCD EMD NLRP3 DDX25 GSTK1 ARHGAP31 GADD45B TNFSF9 LNX2 JAK2 PRMT5 GPBAR1 NCR2 SMAD5 BRD2 FCGR2A NELFCD CCDC88A HNF4G MANF TRB FBXO44 NR0B2 ZC3H12A MECP2 CLEC12A BAK1 EGR1 COLGALT2 TRPA1 IL1R2 GNAI3 KDM5B KLF4 MAFF TNFRSF1B REL COPA CXCR1 SOX4 DDB1 IL21 RPS6KA5 IL12RB2 PDGFB PAX5 HAVCR2 SULF2 PPP1R13B MSC PTGER3 SUMO3 CCNH ESRRG PEA15 MAFK NFYB IGFBP2 CAT CYP19A1 SCD ANGPT1 MDM4 PIP5K1A ARHGAP21 OSM AXL DNASE2 NFYA HSPB1 YY1 EHD1 FBXW7 BSG TEAD2 CBFB ZMYND8 LASP1 MITF ETV6 MGAT1 PTGDR2 DRD5 RARG HRAS IL10RB ATXN1 E2F4 KCNJ10 NEDD4 NUP62 LATS2 RBCK1 SGPP2 PTPN6 EIF2AK2 CYBA GRK2 LAS1L SCARB1 HDAC11 SWAP70 LEP SUMO2 ATG7 TNFRSF17 CYP46A1 CMKLR1 HOXA9 SERPINB5 MAML1 MYOC QKI ZBED2 UCHL1 ETS1 UACA SOX11 CREB3L4 LHX1 FSTL1 ITGA5 SMARCC1 ITIH1 CKAP2L MMP12 ORAI1 COL5A1 CUL3 LIPE VIP IGFBP3 TCF4 CFB BGLAP PLA2G2D IQGAP2 ZNF598 DGKA HOXA5 ZNRF3 TTYH1 LRIG1 TNFRSF21 SLC7A2 STING1 MST1R TRPC3 TFAP2C CITED2 EEF2K TAF7L ERN1 CCND1 CHUK GATA4 RIPK1 OXTR NEIL2 RNF138 CD27 GPR15LG LRRC32 MTA1 SLC29A1 SLIT2 IRF6 NOTCH3 NR1H4 RGS19 P2RX7 CTSB IFNG SGCD PADI2 MAFB LGALS1 EBF4 CEMIP RND3 MFN2 CTSS BAHCC1 PHF1 IRF5 KRT17 LIPG DNAJA3 IPMK STS MIA STK40 WWOX NQO1 RCAN1 JAG2 PPARG PSEN1 LATS1 ITCH BLVRA PPARD TICAM2 FFAR3 AMBRA1 COP1 CBX5 HDAC3 ADIPOQ CXCL1 SUPT20H ORM1 HMGA1 ALOX15B NLRP12 RAB7B SRSF2 ECM1 XBP1 CALCB ARHGEF2 CREBBP GPR174 LTBR MTOR PTF1A TCF3 NKX2-5 ANXA2 HIF3A PURA IL21R CERS5 PSMB10 LGALS9 REV1 ABCA4 LETMD1 RNASEH2B SOX10 STAU1 KLF17 SP110 TNFSF4 TRA BTG1 TNFRSF8 NASP BDNF SMARCA4 IGF1R DAG1 AKIRIN2 EPCAM MAP2K3 NAMPT MFAP4 TLR7 PYHIN1 ANGPT2 MARK2 ANG FLT3LG EIF4E CD46 FOXL2 SIGLEC8 IDO1 NFKBIE GSTO1 SIX1 PROC HNRNPK BTC PTGS2 PLP2 MAZ HES1 IFNGR1 MLANA CTNNBIP1 EZH2 SAG EIF2AK3 TEF PROK2 LAT2 F2R ERN2 ZEB1 PCYT1A NOP2 TAF6 SERPIND1 ZBTB20 CFLAR ATE1 ZBTB17 AP3D1 PTP4A3 PHB1 NRAS HHEX PRRX2 ST8SIA1 POU2F2 CTR9 BTG2 USP22 IKZF1 DLG1 KLF6 EREG SPIB PPP2CA RAC1 HOXC11 PRKG1 MNT MAPK12 FHL2 COPS5 SHH MMP9 NET1 TNFSF10 NSD2 CASP1 PTGIS TNFAIP6 MVP CNTF SERPINH1 TGFBR1 GSK3A FLT3 BRCA1 FOXA2 HMGB2 BCL2L1 CLEC4A CLEC10A PELI2 SMPX RPS6KA3 IRS1 RETNLB KAT6A BATF IGFBP5 CTH ARF1 MBD2 PIK3CG CREB1 TSPO HOXB7 PIAS1 ALOX15 FGFR2 IL17C ATM PKNOX1 TFRC RB1 LAMC1 ELK4 USP19 DGAT1 ETV5 S100A9 NR1I2 EGR4 EFNA3 GPX4 IFNB1 GABARAP SMARCB1 ZBTB10 GLI3 GPRC5A AIF1 INS FKBP10 RNF31 ITGAV PREX1 C7 TNFSF13 ULBP2 RELN UCP1 UNC93B1 STAT4 ALKBH5 CKS1B C9orf72 IL1A LBP CPE GPR39 TLR8 FBXO32 DTNBP1 MAP3K7 PTCH1 HMGA2 VWF ACTN4 CRKL KLF1 IKZF3 HSPG2 RNASE2 POSTN HSPA5 MUC13 PDCD10 COCH TCIRG1 CD19 ESR1 MERTK DLK1 NELFE IFNK BCL2L11 USP7 RAB2A ACSS2 SOD2 ATP8A2 NFATC3 UGCG HIF1A MAF PNPLA8 CYP1B1 FOXC2 CNOT6 AMH PIWIL1 GJA1 DDIT4 FOXP1 SNAI2 RDH8 SF1 PLD1 MFAP5 PPP1R15A RXRB C6 MKNK1 PDE5A IFNA21 PLG NEK7 PRRX1 FOXM1 LYL1 IL15RA ITGB2 LHCGR DOK1 VAV1 B4GALT6 APOA1 IFNA6 ACVRL1 EN1 STK11 USP18 CXCL10 NR3C1 EPHB1 IL17B NFATC2 PTTG1 LEPR ILF3 CCN2 IL13 ERG TFE3 ATF1 NR2E1 PA2G4 CXCR4 RAG2 FGF2 NLRX1 ZBED6 BMPR2 KNG1 SIN3A SMPD1 ZEB2 PCGF2 ELANE DKK1 PRDM16 GRN CDH1 FOXF1 ELF4 RPL13A ZBTB16 SMARCA2 ADGRE2 ITPR2 KLRG1 CERS2 DYRK1A TOB1 ANLN CDK19 TCF12 TRH PIP5K1B SLC2A1 ACSL5 ATF6 IL1R1 CD69 UTRN PRDM1 RNF187 EP400 MMP3 RUNX1 PRKN MAP3K8 SMARCE1 MED1 PXN POU2F1 ITGB3 NLRC5 TNFSF12 TRIB3 PROCR CCL3L3 GSN L2HGDH VEGFD FOS THRB HOXA4 PPP1CA CX3CL1 TEAD4 ATF2 PHF21A ADCYAP1 TDP2 CCL4 CCR6 IFNL2 STK4 PLA2G1B NPPC KRIT1 HSPB8 RUNX3 SPATA2 GPC1 LY6E ZC3H12C RGS10 IL11 NSD3 MAPK8 MYOCD FEV MCL1 IHH KLF2 IFNA8 EIF4G2 HIRA CGA OXT BIRC2 TRPV4 ACTB FASN POLR2M ST14 TMEM120A FCER1G NCSTN RPTOR FOXC1 F7 IL24 STAT5B GAB2 TGS1 HEY1 ZNF207 PLA2G7 GATA1 NFAT5 MMP2 HOXA10 IRF3 CIRBP MAOA S1PR2 LRBA BCL3 IL2RA
Column: elife-100197-fig1-data5.xlsx-Upstream_SibT21vD21_RNA-Upstream_Regulator

Genes (1294): BCAP31 LYN PDPK1 PRKCB NEIL2 ALKBH5 HMG20A AHR HEMK2 TP63 TREM1 AGTR1 SCAP SAMSN1 CD22 ORMDL3 ATP7B MECP2 SIRT1 ESR1 CD48 IPMK ELOVL5 ARG2 IKBKB NSD2 TNFAIP2 CCL3 RETNLB PTPN6 ITGAV CD14 PIWIL1 CST5 DIAPH3 DDIT4 STAT5A TRAF3IP2 ZMIZ1 RPL23A MEIS1 IL2RB DAB2IP TLE1 LMNB1 KPNA4 NPM1 SPOP FOXP3 MAPK3 MAD2L1 CLEC4G MFAP2 CITED2 CTSZ DNMT3B SQSTM1 SNAI1 HMGN1 RGS10 CDC6 NANOG ARFGEF2 GIP PIK3R1 NDRG1 ANGPTL3 CCAR2 CSF1R CDC20 DUSP1 NCOA3 PLCD1 DCAF1 GNAS EGR1 TAFAZZIN NPSR1 IL27RA NPY FADD CD86 GLI1 MGAT5 LIMA1 LRP5 MAPK8 CCR1 RPS6KA4 GDF9 TIGIT INSR CYP26B1 CASR PSMB8 ANGPTL7 FGF4 SMAD5 EZH2 SULF2 IL33 TLR4 MEOX1 FASLG COMMD1 NGFR OXT ETV5 SAMHD1 TNFSF13 IL19 GDF15 FLCN VDR IGFBP3 GATA1 IL25 ENPP7 SUPT20H CD3E RAC1 SASH1 ACACB RNASEH2B IDO1 RPSA HSD11B1 MFAP4 AR MAX PNPLA2 BCOR HLX MAPK1 STAP2 CTSB MFSD2A SMARCE1 FOS DNAJA3 LCN2 EP300 NPC1 TFRC PLAU FGF21 CDH1 ZFP36 MRTFA SPRY2 HOXA9 SLC22A5 ERBB3 SF1 TRADD S1PR1 CIP2A HDAC6 KCNE3 ADRA1D NFYA SERPINB7 MASTL SRF BAHCC1 PFKFB3 IL15RA USP22 PTP4A3 COL4A1 GCNT1 POLDIP2 ERN2 BMI1 CYP7A1 RNF139 SOCS1 FOXO1 RNASE1 NOSIP COLQ DOCK8 ERBB2 CTBP2 MAT1A ARHGAP21 TIRAP IRS2 MYD88 MYC PPP5C MAP4K4 HDAC1 GLI3 AIMP1 ZNF366 HSPA9 MAFB CCN1 GNB1 JMY GRP HSPB6 DLL4 LDLR KDM3A NTRK2 SMARCA4 GNB2 NPPB UHRF2 HBEGF VCAN SELPLG WBP2 NR1H3 ADRB3 HPSE IDH1 PTK2B NFKBIB FOXM1 MAP2K2 TMEM79 TNFRSF9 IRF1 LAPTM4B ADORA3 ELMO1 MAPK7 SENP1 RAN FDFT1 RAC2 RNF20 CRY1 GRIN3A TNFRSF13B MMP13 ITGB1 PRKAR1A BACH2 NRL TCF3 IAPP JMJD1C MDK CD28 MALT1 IRF8 BRAF ACTL6A HCRT EGR3 CD244 PARP9 UBE2V1 BMP7 CLEC11A JUND ATF1 LETMD1 CD99 AMBRA1 DLK1 NEK6 MEF2D PLAG1 TGFB3 EEF1D SMARCB1 GFI1 LTA FOSL1 CXCL1 ELK1 HIF1A AGER LY6E ODC1 GATA2 F3 ID3 L2HGDH MITF APAF1 TRIM33 TREX1 MEF2C G6PD SIRT2 NGF TAB1 IFNAR1 DYNLL1 STING1 TMEM208 PLD1 NEO1 ZBTB10 E2F3 BRD2 CSF3 KLF11 PCGF2 RB1 RNASEH2A ATM E2F5 MYOD1 MVP SGPP2 GSN NRG1 KLF6 EFNB1 CYP51A1 STMN1 EIF2A KRT10 FGF10 NAB2 RBCK1 HNRNPA1 NFATC3 IL26 EBI3 VAV1 TLR3 FOXC1 SMC1A CDK19 EXOSC10 KLHL40 CENPN IRAK3 ITK GDF11 ULBP1 CARD11 STAT4 FOXC2 TRIM37 RTN4 HNRNPD H1-6 FLT3LG PER1 PTGFR CD38 PDK1 TLR9 TWIST2 SERPINE1 RUNX1 LIN28B FBXO42 CPEB1 EIF2AK4 FGF2 CBX2 SPP1 RAB11FIP1 GATA3 CDH5 FZR1 INTS11 OSM CD2 ANGPT1 IL20RA THPO ZYX GSDMB IL4R E2F6 SCARB1 SMAD7 PLK2 AHI1 SMAD2 HIVEP3 GLI2 MUC2 SHC1 CTNNBIP1 AREG RAF1 GNAI2 MC4R TFAP2C CCR5 CXCL13 TOLLIP CDC73 ELL2 SERPING1 NQO2 CAMP IL1B NOX4 DICER1 LRRC32 CNR2 DRD1 RBL2 KLHL21 CRTC1 ATP8A2 BMAL1 NPPA IL4 ARID1A FGFR2 NR1D1 ELOVL3 PLIN5 IL15 MS4A1 TNFRSF1B NOTCH1 TBP PLA2G10 CTNNB1 TGFBR2 PPARA IL32 AZGP1 PRMT5 BIRC3 SSBP2 NFE2L2 GAPDH PRDM5 REL CRLF2 IL7R SMAD1 MMP1 TRAF6 ANGPT2 ERG CDKN1A WNT5A TNFAIP3 WNT3A RAG2 TGFA MBTPS1 SP110 STX2 PGF GPR132 SMO ZBED6 MIF STK17B PRMT2 PTEN HLA-E FGD3 PDGFB USP4 ABCG1 BNIP3L IL5 RBL1 TLR7 IGF2 PRKAA2 HSF1 CTR9 HTR2B MAPK9 IL3 YY1 MAPK14 SLAMF9 PIWIL4 KLF5 TLN1 ZBTB7B ACKR1 ZBTB32 GPER1 TOR2A INHBA IL13 ATN1 CARM1 PRKCE SSRP1 DYSF KLF10 MPZ MTUS1 PLK4 TGM2 OLR1 MAP3K7 CYP19A1 LDB1 RTKN NOX1 ZC3H14 FZD7 STAT1 ECSIT MAPKAPK2 CALCA CETP CCK KIT LPL IL2RG TRH MPL NFYB IL9 MKNK1 ETV3 STX3 NR3C2 FOXA1 NBR1 KIF3A LMO2 FLT3 HOXB4 GRB10 TGFBR1 FGF1 CTBP1 LILRB3 PLCG2 IL2RA SH3KBP1 PRNP TRB MARCHF3 IRAK2 SOAT1 STAT6 CXCL5 VASP NFAT5 MAP3K8 ATP6V0A2 ABL1 CFTR VEGFA FBXL16 TICAM1 GCLM SETD2 PPID CIITA LYL1 HSPG2 CLEC1B BTK HMGXB4 PPP3CB CDC25B PSMB11 RASSF1 PTBP1 CTLA4 PRKDC C1QTNF6 EPAS1 BCL3 IRAK1BP1 NRAS VAV3 KLF2 CDK8 CXCR2 PPIF DDX28 ACP1 KAT2A SIGLEC1 YAP1 FPR2 IL27 EIF4EBP1 CXCL2 RASSF5 TOX PTH1R SFTPA1 NRTN JARID2 ITGAM RIPK2 ABCB4 LAT CLDN3 RC3H1 LTBP1 SH3TC2 LMNA GJC1 RETN IDH2 E2F4 ITGAL IFNB1 RHOB ABCD2 IGF1 CISH INSIG1 CASP8 FAS HFE POU2F2 ADRA1A EIF2AK2 NCOA1 PDE8A PSMC1 SLC16A3 IL9R NFAM1 CBFA2T2 PRKCD FGFR3 MAPKAPK3 EPHA2 PARP1 CLEC4E ARRB2 ULBP2 LIPG RPS6KB1 TYR ATF2 CLEC14A C1QTNF2 UCHL1 ESRRA LRBA RUBCN CHCHD2 DBI JUN IKZF2 TRPM3 ACAN PRKCA TRAF1 TRAF2 NRG2 CSF1 SRSF2 NFKBIA STIM1 TAL1 CYBA POU2AF1 HSPB8 AFF4 DDIT3 HDAC3 ADAP1 PAX5 TET2 MYBL1 CHUK PLAGL2 STARD5 EGFL7 A2M FANCC HSPB2 LIPE AVP MET IL6R CLDN4 RNF5 EPHB1 SENP6 KLB VIPR1 PKD1 F7 RPS6KA3 MAF LPIN1 FBXO25 CREM RPS6KA5 NR1H2 PTPRC GNAI3 APP GPR65 CACNA1A TNFRSF8 STAMBP RIGI RELB ARF6 SIX1 SWAP70 PDYN GNAQ A4GALT TSPO SLC40A1 MYCN RPS6KA1 IRF4 CAMKK1 CERS5 NOD2 LGALS3 CCAR1 APOH GABARAPL1 TNFSF11 HLF CLCN3 LILRB1 IL23A PLA2G6 KCNN4 RORA SPIB SLC1A1 IL1RN CHRNA3 FLT1 PTPN1 POR CLDN1 MANF SREBF2 BCL6 CRY2 LRIG1 PPP2CA DOCK2 NLRX1 MBOAT7 IL6 CLEC2D SMAD4 KRAS ZBTB16 CMTM7 ELOVL2 TNFSF10 ITGB3 PROM1 APLN CX3CL1 FN1 ZBTB46 ONECUT1 SYK GFI1B HDAC5 AKT2 CCN6 CCL5 ELAVL1 SNCA TNFRSF13C DOK2 IFNG GAB2 ATIC EPO CRTC2 IRAK4 MAP3K3 HES5 RET DSCAM GPRC6A CYB5R4 JUNB VCP TARDBP TRAF3 APOE APOC1 FCGR2A GNA15 CFL1 PTAFR BHLHE40 G0S2 KRT17 AIF1 EBF3 ACVRL1 SOX4 RABL6 VTN LASP1 CHKB GNL2 YARS1 PRDM1 MMP9 HOXA3 STAB1 ESR2 IL2 OTULIN MAP3K14 HNRNPK NCF4 FEV AK4 ID2 KDM1A CPE TSG101 HLA-G LOX EGF CSF3R PRKCZ CCL7 VIP BEX2 TRIM24 ADIPOQ NCR2 MAP3K1 MED26 APOA1 DGCR8 EPHB4 PTH GAST STRA6 AKAP13 OGA PSMB9 AIM2 GDF2 WT1 SYT11 CHRM1 CYP3A4 TERT LEP IFNA2 SPON2 RAB7A HNF4A XDH F2 SLC13A1 E2F1 MIEF2 CD69 IFNGR1 TYROBP SP3 IRF9 HMGA1 NFKB2 DCN AGRN CRH ACSS2 PAX7 SELP CCR2 IKBKG NPC1L1 ETV4 SPHK2 POMC MAP2K5 ARRB1 TRIM38 LGALS1 BCL2 TNFRSF17 YY2 GPS2 NLRP11 PSMB10 AGT MC1R TRA RIDA CXCR4 FYN GNRH1 ZNF395 SLAMF7 MSC MTOR H1-1 CTSG MAP2K1 SREBF1 RNF138 EIF2AK3 VTCN1 SCD NFATC1 APOA4 TNFSF14 PPARGC1A RNF111 BAX LNX2 IL11RA PLK1 SELL PAF1 ZC3H12A CLIP1 PPARG FES GNA14 COL18A1 MNT TCL1A PEX5L PIK3CD PDX1 SMURF1 NEU1 RPTOR SRC RPS6KA2 PIAS2 CYBB HAVCR1 MOG SPI1 NFKB1 EDN3 CEBPB GCG PTN RCAN1 STAT3 ELL TRAF5 S1PR2 ADORA2B CD34 KDM8 HBB ETV1 EGR2 LILRA5 GABARAPL2 SERPINA1 NDUFS4 PAK1 NCOR2 TP73 ILF3 HCAR2 TAFA4 FANCA LEPR OTUD7B TWIST1 PF4 RORC SP1 TCF4 BCL2L11 ELK4 SMAD3 PTGER1 SKA3 CDKN1B NKX3-1 VEGFD TFAP2A PRL IKZF1 TSC1 MBNL1 PPARGC1B TCF7L2 ATF3 MUC1 NQO1 NFX1 APOL1 TAF4B MFAP5 CNTN1 S100A8 IGFBP5 PTX3 IL10 OSMR EHMT1 PRKAG3 JAK1 PGR TSC2 PDE4A DUSP5 CTSA GPR39 TRIM28 CLEC12A GHRHR KLF3 ITGB2 ANXA1 PHF12 IL1A GCLC ABCD1 PRKAR2B PLTP ICOS TLR2 CCN2 PPARD SIN3B NR3C1 IRAK1 CSNK2B EDN1 PRKACB HTT BHLHE41 CD209 NOD1 GPR15LG PPP1R1B CD40LG GRN TBX21 SH2B2 INS ARNT AKT1 LEF1 CD80 BGLAP TXNIP BACH1 EPCAM TCF12 THRB ATP1A1 SRI RHOA CAMK4 LAMA5 ELF5 CCND1 CXCL10 IL7 BCL11B SUZ12 KDM5B CLEC4M SIN3A ENG TPT1 PHB1 EIF4E ALCAM TIMP3 TRIM32 CEBPA CLOCK TP53 IFT88 DPH5 SERPINF1 HGF DNMT3A NLRP3 PTGER4 ITGAX RUNX3 EIF6 PIK3CG IRF5 PROK2 SST TFE3 ADGRE2 ING4 CSF2 ASAH1 IL10RB POSTN BRD4 MDM2 STUB1 CNTF UTP18 EGFR FCER2 CD40 CD44 ADCY7 RNASE2 RBPJ TNFSF13B CHEK1 CD180 FOXO3 C5 FOXO4 LGR4 GABARAP ZUP1 PER2 SLC30A5 MTA3 PDK2 ICAM1 DHCR7 KMT2D NR4A1 C3 KDM4B CD5 EEF1A2 LTBP4 POLR2A ESRP2 CREB1 CXCL12 FGF7 SATB1 NOTCH3 STAT5B TGFB1 IKZF3 AIP JAK3 FOXL2 CTCF TFEC CDK9 FMO3 BPIFB1 OAS1 SFRP1 CYLD ITGA11 PML IL24 RSF1 NCR3 ZNF507 ETS1 MAPK13 PAK2 MEIS2 PSEN2 F13A1 UCP2 PIMREG ASIP MYDGF GZMB JAK2 TGFB2 FCER1G NCOA2 STK11 ILK GFRA2 MEF2A CFLAR VHL IFITM3 ITGA9 KITLG PRKCQ HSPD1 CSF2RA XBP1 BPI ELK3 CUL1 FBXW7 CTF1 CASP2 SRSF1 GPNMB CYSLTR1 GRHL2 CBFB IL17RB INSIG2 FGF19 RGS19 MRTFB CYP11B2 SLC15A4 IFI16 OMG PTPRR MST1R QKI HCAR1 CUL3 PIP5K1B KMT5B LTB4R GSK3B HIVEP2 SKP2 PTGS2 BDNF KL GJA1 APEX1 PAX3 ISG15 GPC3 TRAF3IP3 PHLPP2 DEF6 IFIH1 AQP11 HRAS ASXL2 HDAC4 DACH1 RELA C1QL1 STAT2 IL12A TNF CSF2RB TUG1 NUPR1 IL21 GPS1 SUPT16H KCNIP3 ADCYAP1 BMP10 SIRT6 ATF7 PXDN IMMT CDKN2A CREBBP BMP2 SOX11 MYB CCN5 N4BP1 RBBP7 MPC1 POU5F1 MAVS IL17A RNH1 ALOX15 SOCS3 BCL2L1 GHR KIDINS220 F2RL3 IL18 CPT1B CD36 BRCA1 EIF4EBP2 CIDEC NUCLEOLIN NOTCH2 SMARCA5 TXN MBP PDLIM2 ALOX5 JAG1 SMPD3 EGLN1 NFATC2 TSC22D3
Column: elife-100197-fig1-data5.xlsx-Upstream_CAvsCtrl_D21_RNA-Upstream_Regulator

Genes (908): PTX3 ATF3 BCO1 BCO2 LCK IL4 RELA DLL4 ALB AKT1 NOD2 IRF8 BMP2 IFI16 TRH DCAF1 SH3KBP1 FTO BRCA1 ADAM10 HMGB1 ATM SHBG KLF5 CLEC11A PDPK1 CISH ZC3H12A PEBP1 IDH1 PRL TARDBP RAD21 NR4A1 STAT3 SS18 SIN3B WFS1 PRDM1 GNA15 RB1 RBPJ MBOAT7 S100A8 BRD4 GATA1 MMP13 HINT1 IRS1 HNF4A MYC CDC73 ARID1A DDIT3 ZBTB17 STX2 LIMK1 E2F4 MYOD1 THPO AKIRIN2 CLEC4M MOG CBLB HDAC1 HSF1 SPTLC2 SOX11 TAB1 PCLAF PTGS2 NEIL2 SNX27 SNCA ERBB4 RGCC PER1 BTNL2 CCL5 ETV3 CXCL12 ATE1 NR0B2 KLF6 E2F1 PCGF2 TNNI3 RASSF1 NR1D1 HOXA3 BACH2 BDNF LAMTOR1 EP300 RAB2A IGF2BP1 ITGB1 YBX3 ETV2 PPARA TYROBP KDM3A BNIP3L SREBF1 BRD2 LMNB1 RPL23A LPIN1 MEF2D FZD7 CSF1 GAST PSMC1 STIM1 NR3C2 TGFB1 TREM1 JAG1 SCAP VAMP3 SKIC2 MLX ELK4 COL4A1 SLAMF9 ATN1 XAF1 FOXO6 EDN1 NELFA LEF1 FGF21 CDKN1A GNB1 THRSP CSF2RA PSEN1 APOA1 HIF1A ABCA1 ATP5IF1 SIRT6 WBP2 CFL1 YY1 CCND1 SFTPA1 MASTL BMAL1 EPCAM NANOG PPARG AR SLC6A2 MYLIP CREB1 EIF2AK4 RNF5 FOXP3 OSBPL8 NRF1 CTNNBIP1 CD2 BCL3 CHEK1 GLI1 TDO2 ERN2 JUND MYD88 LDB1 EHHADH TSC1 CHRM1 TICAM1 TUG1 HTT CYP3A4 PACS1 ASIP SOCS2 GATA2 PRKCE MLXIPL SMARCA5 SIRT2 ACLY BCL6 EPAS1 CDK4 VHL PTP4A1 ELK1 SIRT1 ADRA1A RPS20 CD44 LDLR LILRB2 ANGPTL4 FGF19 BTK NFYB AZGP1 ATXN2 NFYA CDK5RAP3 AREG TBXT EIF2AK3 FA2H ELL2 ANGPTL8 FZD8 GLI2 INSR MAP2K5 SP110 ABCB4 MAPK1 PRMT7 ATP2A2 APP TRAF6 EIF4A3 MS4A1 CD28 IKZF2 ERBB2 TGFBR1 FGFR1 CD14 IRS2 HLX NGF STOX1 STEAP4 H2BC17 EIF6 BRAF HNRNPK CD40 IL13 KRAS HDAC5 ATG7 RRP1B PHIP CCN1 NCK1 EIF4E PCYT2 HFE MST1R MFSD2A ELF4 GPR68 SBDS ELOVL3 WWTR1 VCAN SLC13A1 BMP7 CNGB3 FGF9 CDKN2A LTBP1 MEF2C NPM1 SKP2 UXT CLDN3 MPC1 ATR OBP2B ZNF395 CREB3L2 IL17A AIF1 CYP26B1 PAX5 ATP8A2 PLAU POU2F1 IFT88 MAP1LC3B HOXB4 CRBN MIEF2 CSF2 SMO C5 YWHAB G6PC3 PLD1 SETBP1 ATP1A1 NRG1 TCF4 TERT BRD7 NCEH1 ANGPTL3 TGIF2 CHCHD2 FGF10 CLOCK NUPR1 AGPAT2 ITGA11 ESR2 FZR1 MITF IFNG NELFE IGF2 GSR SMC1A TRIM37 IL3 NFKBIB BHLHE40 UTRN TGS1 UBQLN2 SCD RETNLB IKBKG EDN3 TLR2 ZNF768 SPOP SOCS3 SH3TC2 COL6A1 STAT5B CSF3 HOXA9 IL2 CHUK MED13 PRKCB USF1 SIN3A KAT2A FGF1 ADIPOQ PTPN1 WT1 LILRB3 PARP1 ALDH3A2 TCF3 SUPT16H IL9 AGER PTEN DUSP5 RUNX1 PNN PIK3R1 MC1R TLR9 ZBTB33 GADD45GIP1 TAL1 TOX TSC22D3 MEF2A DACH1 KLHL21 MAPK9 PIK3CD DRAP1 F2 ELOVL5 CTR9 IL1A LTBP4 CTH LYN TWIST2 STUB1 MYBL2 CEBPB EIF2B5 PPP1R1A RHOB PARP2 ADRA1D TGFA JAK1 SLC2A1 OSCAR MAF CKAP2L EGFL7 MAFB APAF1 TP53 PPARGC1A STRA6 SPP1 ATP7B FLT1 ZMIZ2 TOR2A MMP1 CASP2 NRG2 GYS2 MOAP1 A2M SYVN1 SULF2 TGM2 RGS19 NUS1 CCK RELB MAP3K11 OGA WNT5A OGT CALCA H1-6 CCR3 PIAS1 GATA3 MAP3K1 MNT EGF MYOCD YAP1 ZNRF3 HSD11B1 TRPS1 LCAT HMGCR ASGR1 RAC1 DST RGS4 PER2 SGF29 SSBP2 GDF2 NRAS CCN6 SLPI KITLG ECSIT HNRNPA2B1 PTP4A3 IKBKB TBX2 PPARGC1B SLC39A14 SENP1 NAE1 PDGFB MIF JUNB PDE8A CCAR2 FOXO1 EGR1 COPS5 EGR2 THRB AGT MAP2K1 HGF SOX2 TNFSF13B CD24 ACACA BTG1 LTA QKI ACTL6A PCDH11Y MPZ RNASEH2A GIP SRSF1 IL33 MRTFA MFAP2 RARA DSCAM FOXO3 ZBTB7B CYP7A1 ILF3 HOXA11 TFE3 CD40LG BCAP31 INSIG2 MAX CTNNB1 TNFSF14 GABPB1 MTOR SPHK1 ELOVL2 BPIFB1 HOXA4 CNBP FN1 VDR SRSF2 POSTN BCL2 CNTN1 CBFB RIPK2 SPHK2 PGR LRP2 RABL6 CD38 GNB2 HMGA1 SMARCA4 KDM8 ETS1 GCLM TCF7L2 ZDHHC2 IPMK NFATC1 E2F2 CYLD MUC1 CD244 FADD PSMB11 TLN1 STAT6 FBLN5 PROM1 FUBP1 THBS4 ATF7 STAP2 RPS6KA5 SP1 TXNRD1 CTBP1 RBL2 TNF LIN28B INSIG1 PTGER2 SDC4 HOXA5 ESR1 CHD4 ITGAX TLR3 TP63 CDH1 CDH5 GPC3 CREBBP HRAS XBP1 MED1 EPHB4 HDAC2 MXD1 TFAP2C LEP BOK PTH FBXW7 USP4 NFATC2 CREM SREBF2 OSM MAPK8 ERG DGAT2 STEAP3 CEMIP STK24 AGRN LMNA NBR1 ID2 CCL4 TGFBR2 GSK3B GNL2 NELFCD GRN IL11RA GNAS EGR3 PDK1 USE1 STARD5 NR1H3 MAPKAPK2 ID1 STK11 FGFR4 NCOR2 MAPK14 ACSL4 CTLA4 HSPH1 KLF15 DBI CST5 SFRP1 TRIM33 MAP3K8 COLQ DNAH8 FGF2 PEMT ID3 POU2AF1 POMC CTCF MBTD1 RAC2 ELAVL1 SMAD3 DAB2IP PEX5L ATG5 CSF1R KLF2 GHRL SUZ12 IL6 KIF3A SERPINB7 REL TSC2 IAPP STAT5A MSC FOXM1 SEL1L TRAF2 BCAS2 CYP51A1 SATB1 ABCG1 HMG20A TNFRSF8 NCK2 SPARC ERN1 IDH2 CTBP2 RBCK1 RIGI ADGRE2 GRP EPOR FGFR3 MAPK10 IL10 DNMT3A NCR2 TGFB2 NCOA2 RPS6KA2 TXNIP MBTPS1 FASN CTSG SPI1 CALR ZBTB20 POR LIN9 FBXL16 NFKB1 CCL3 NFKBIA L3MBTL2 FOXL2 HDAC10 SELENOS TLR4 HES5 TIMP3 EIF3E IFNB1 APOE KDM1A RUBCN RETN GNAQ MEIS1 EPHB1 CCDC3 AQP11 GCLC H2AZ1 NFE2L2 LCN2 PIN1 TOP2A FDFT1 AIMP1 FGF4 TSLP ACSS2 LAMA5 POU2F2 SRC NFX1 TGFB3 CD5 UCP1 ADRB3 ACACB HDAC3 RNF139 ELK3 CERS5 CD3E ING4 CLCN3 GPER1 SLC22A5 TXN EIF2A CASR TP73 LIF CBX3 ATF6B FAS RPTOR NPC1 CLDN4 EIF2AK2 CLIP1 RNF138 HSPA5 CREBZF GRIN3A SAFB2 PRKAA2 CSF2RB TNFSF11 ZBTB16 SHC1 MAPT TCL1A INS CFTR NR1H2 AHR ETV5 PTGER4 SLC27A2 INTS11 TFRC TFF2 TCF12 ATP2A1 VEGFA MAPK15 IGF1 PRMT5 TMBIM6 GPAT4 H6PD CASP1 HIC1 PXDN STRAP CBLC HSPB2 SAMHD1 EGFR S1PR2 SQSTM1 ASH2L CEBPA MAVS LGALS3 MDM2 CLEC4G MYB HOXB13 TBXA2R LMO2 CYB5R4 APEX1 BMP10 CETP PRKAR2B SMARCE1 MTTP VCP GLI3 BACH1 LIPE MAP3K5 TRIB3 GPR15LG CARM1 RORA PIWIL1 PRKDC PSMB9 TGIF1 SMAD1 STAT1 UFL1 FOXO4 HMGXB4 EDEM1 TAC1 PLA2G10 JAK2 SRF E2F5 GPS2 PRDM5 GFI1 CPT1B EPHA2 JMY CLEC2A NRG4 PLSCR1 XDH UBA5 PAX9 NR3C1 ASAH1 TAFAZZIN CHKA PAX3 IKZF1 SST MTA3 KL ADAP1 SERPINE1 RAF1 RASSF10 IL5 FOS SPIB CASQ1 CDK19 RPS6KA4 UFC1 HEMK2 NPSR1 MAPK7 PRKCD UCHL1 CDKN1B IL1B EPO RNF20 CNTF ADCYAP1 SMAD7 MET N4BP1 IL15 ATF1 ITGAV SOAT1 PTN HDAC6 BMI1 DMRT1 SUPT20H CORT PML MRTFB OSMR NPPB KDM5B KLB ERBB3 NFIL3 CPE TLR7 DUSP1 PPARD LIN28A DYSF EIF4EBP1 PRKCA GNRH1 SMURF1 RPL22 PLAG1 SLC37A4 HNRNPD
Column: elife-100197-fig1-data5.xlsx-Upstream_CAvsCtrl_SibT21_RNA-Upstream_Regulator

Paper: PMC11810109 (part 1 of 5)
